Source: Rummagene, which extracts columns of genes from supplementary tables. Genes are given as human symbols even where the study used another organism, and not in the table's order.

Genes (54): APOBEC3D, APOBEC3G, ARFIP1, BNIP1, CIMAP1B, CISD2, DCPH1, DNAJB1, ERMN, FOS, GCNT7, GIMAP2, GIMAP4, H4C15, ICOSLG, KCNK7, LCOR, LRIF1, MARCO, MIDN, MNT, MRPS31, NAB2, NLRC4, PAPOLG, PARP14, PIM3, PLAU, REXO1, RIGI, SESN2, SFN, SIK1, SLCO3A1, SLFN12, SON, TCF7L2, TICAM1, TMEM102, TMEM252, TNFRSF10D, TNFRSF12A, TNFRSF13C, TP53INP2, TRIM21, TRIM5, U2AF1, UBE2W, VASN, ZBTB10, ZC3H12A, ZNF200, ZNF613, ZNF701
Column: Table_3.xlsx-Supplementary_Table_S3-Unnamed_1
Caption: performing overrepresentation enrichment analysis on the co-expressed PCGs to identify enriched GO terms ( **Supplementary Table S3**)  Click here for additional data file

Paper: PMC6783610
